Paper: PMC5075143
Source: Rummagene, which extracts columns of genes from supplementary tables. Genes are given as human symbols even where the study used another organism, and not in the table's order.

Column: IBJ-20-295.nxml--Gene_name
Caption: Seven homozygous variants were found in genes like BSCL2, CEP164, HPS5, PEX16, and CHRNA3 (**Table 2**)  Exonic homozygous variants (MAF<0.02) with high CADD scoreBSCL2CEP164HPS5PEX16DDHD1CHRNA3
Genes (6): BSCL2 CEP164 CHRNA3 DDHD1 HPS5 PEX16
